Paper: PMC10276256
Source: Rummagene, which extracts columns of genes from supplementary tables. Genes are given as human symbols even where the study used another organism, and not in the table's order.

Column: main.nxml--Associated_Genes
Caption: genes are associated with conditions displaying both autosomal dominant and autosomal recessive inheritance (see **Table 1**)  Examples of Genetic Conditions in NephrologyAPOL1PKD1, PKD2, GANAB, DNAJB11, IFT140UMOD>20 associated genesCOL4A3, COL4A4COL4A5GLACYP11B1/CYP11B2CLCN2, KCNJ5, CACNA1HSLC12A3HNF1BHBBWT1
Genes (8): APOL1, COL4A5, GLA, HBB, HNF1B, SLC12A3, UMOD, WT1
